Gene lists read by software from the paper's tables and supplementary files (Rummagene). Names were converted to human gene symbols, whatever the organism studied; row order is not kept.

Genes (1762): AAAS AAK1 AATF ABCA2 ABCB6 ABCC1 ABCC3 ABCF1 ABI1 ABI2 ABLIM1 ABLIM3 ABR ABRAXAS2 ACACA ACAP2 ACBD3 ACBD5 ACD ACIN1 ACLY ACOX1 ACSL3 ACSS2 ACTL6A ACTN4 ADAM17 ADAM9 ADAR ADCY6 ADCY9 ADD3 ADGRA2 ADGRL2 ADNP ADSL AEBP2 AFDN AGFG1 AHNAK AIFM1 AJUBA AKAP10 AKAP11 AKAP12 AKAP13 AKAP17A AKAP8 AKT1 AKT3 ALDOA ALPK2 ALS2 AMOTL1 AMOTL2 AMPD2 ANAPC1 ANAPC4 ANK2 ANKHD1 ANKRD17 ANKS1A ANLN ANTXR1 ANXA1 ANXA2 AP2A1 AP3B1 AP3D1 APBA1 APBB2 APC APEH API5 APP APPL1 ARAF ARAP1 ARFGAP2 ARFGAP3 ARFGEF1 ARFGEF2 ARFIP1 ARHGAP1 ARHGAP12 ARHGAP18 ARHGAP21 ARHGAP22 ARHGAP23 ARHGAP35 ARHGAP5 ARHGDIA ARHGEF10 ARHGEF11 ARHGEF12 ARHGEF17 ARHGEF18 ARHGEF2 ARHGEF6 ARHGEF7 ARID1A ARID4A ARID4B ARID5B ARK2N ARL2 ARL3 ARL6IP4 ARMCX3 ARNT ARPC1B ARPC5L ARPP19 ARRB1 ARVCF ASAP1 ASAP2 ASCC3 ASMTL ASPSCR1 ASXL2 ATAD1 ATF2 ATF7 ATF7IP ATL1 ATP11C ATP13A3 ATP2B1 ATP2B4 ATP7A ATRX ATXN1 ATXN2L ATXN7L3 AVEN AXL B3GALNT1 BACE2 BAD BAG3 BAG4 BAG6 BAIAP2 BAZ1A BAZ1B BAZ2A BCAR1 BCAR3 BCAS3 BCCIP BCKDHA BCL10 BCL2L12 BCL2L13 BCL6 BCL7B BCL9 BCL9L BCLAF1 BCR BICC1 BICD2 BICRA BIN1 BIRC6 BLOC1S3 BLTP1 BMP2K BMS1 BNC2 BNIP2 BNIP3L BOP1 BPTF BRAF BRAP BRD1 BRD2 BRD3 BRD4 BRD8 BRPF1 BSCL2 BSG BYSL BZW1 BZW2 C1orf35 C2CD2 C2CD2L C5 CACNA1A CALD1 CALU CAMK2D CANX CAPRIN1 CAPZA1 CAPZA2 CARD9 CARHSP1 CARMIL1 CARS1 CASC3 CASP4 CAST CAV2 CAVIN1 CAVIN2 CAVIN3 CBFB CBLB CBX1 CBX3 CBX5 CBX8 CBY1 CCAR1 CCAR2 CCDC183 CCDC6 CCM2 CCNL2 CCPG1 CCR6 CD2AP CD2BP2 CD44 CDC37 CDC42BPA CDC42BPB CDC42EP1 CDC42EP2 CDC42EP3 CDC42EP4 CDCA8 CDH11 CDH6 CDHR2 CDK12 CDK13 CDK14 CDK16 CDK17 CDK7 CDKN1B CDS2 CDYL CEBPZ CELF1 CENPB CENPC CENPI CEP152 CEP41 CERS2 CERS5 CERT1 CETN2 CFL1 CHAF1A CHAF1B CHD1 CHD3 CHD4 CHD8 CHD9 CHERP CHKA CHMP2B CHMP7 CHODL CHRAC1 CHTF18 CIC CIRBP CIT CKAP4 CLASP1 CLASP2 CLASRP CLCN7 CLDN12 CLIC1 CLIC4 CLINT1 CLIP1 CLIP2 CLK3 CLN3 CLN6 CLNS1A CLSPN CLTA CMTR1 CNOT12 CNOT2 CNOT4 CNP COG1 COIL COL16A1 COPA COPB2 CPEB2 CPSF2 CREBBP CRIP2 CRTC1 CRYAB CSDE1 CSF1 CSNK1D CSNK1E CSNK2B CSTF2 CSTF3 CTDP1 CTNNA1 CTNNB1 CTNNBL1 CTNND1 CTPS1 CTPS2 CTR9 CTTN CUL4B CUL9 CYBRD1 DAAM2 DAB2 DAB2IP DAPK1 DAXX DBN1 DBNL DCAF6 DCAF8 DCLK1 DCLK2 DCP1A DCP1B DCP2 DCTN1 DDB2 DDHD1 DDR2 DDX1 DDX17 DDX23 DDX24 DDX41 DDX42 DDX46 DDX47 DDX51 DDX54 DDX55 DEK DENND2B DENND5A DENR DFFA DGCR8 DGKD DHCR7 DHX16 DHX29 DHX34 DHX8 DKC1 DLC1 DLG5 DMXL1 DNAJA1 DNAJB2 DNAJB6 DNAJC1 DNAJC2 DNAJC5B DNM1L DNMT1 DNPH1 DOCK1 DOCK10 DOCK5 DOCK7 DOCK9 DPM1 DPYSL2 DPYSL3 DST DTNBP1 DTX3L DUSP6 DUT DVL1 DVL2 DYNC1H1 DYNC1I1 DYNC1I2 DYNC1LI1 DYNC1LI2 EAF1 EAPP EBAG9 ECE1 EEF1B2 EEF1D EEF2K EFHD2 EFS EFTUD2 EGFR EHBP1 EHBP1L1 EHD1 EHD4 EHMT2 EI24 EIF2AK2 EIF3A EIF3B EIF3C EIF3D EIF3G EIF3H EIF3J EIF4A1 EIF4A3 EIF4B EIF4EBP1 EIF4ENIF1 EIF4G1 EIF4G2 EIF4G3 EIF5 EIF5B EIPR1 ELAC2 ELAVL1 ELF1 EMD EML4 ENAH ENO1 ENSA ENTR1 EPB41L1 EPB41L2 EPHA2 EPN1 EPN2 EPRS1 EPS15 EPS15L1 EPS8 EPS8L2 ERBB2 ERBB3 ERBIN ERC1 ERCC5 ESS2 ETV3 ETV6 EVA1C EVI2B EVI5L EVL EXOC1 EXOC2 EXOC4 EXOSC9 FADD FAF1 FAM120A FAM13A FAM13B FAM177A1 FAM193A FAM219A FAM53C FASN FAT4 FBXO16 FBXW5 FCHO2 FERMT2 FGD1 FHL2 FHOD1 FIP1L1 FKBP1A FLCN FLII FLNA FLNB FMN2 FMNL1 FMNL3 FNBP1 FNBP1L FNBP4 FNDC3A FNDC3B FNTA FOSL1 FOSL2 FOXC2 FOXJ3 FOXK2 FOXO1 FOXO3 FOXP1 FRA10AC1 FRMD4A FRMD6 FSCN1 FSTL1 FTSJ1 FTSJ3 FUBP1 FUNDC1 FUNDC2 FXR1 FXR2 FYRD1 FYTTD1 G3BP1 GAB2 GABPA GAK GALNT7 GAS1 GAS2L1 GATAD2A GATAD2B GBF1 GCFC2 GDI2 GEMIN5 GFPT1 GIGYF1 GIT1 GIT2 GJA1 GLCCI1 GLCE GLI3 GMPS GNAS GNG12 GNL1 GOLGA3 GOLGA4 GOLGA5 GOLGB1 GOLIM4 GOLM1 GOPC GPATCH1 GPATCH8 GPC1 GPHN GPN1 GPNMB GPR161 GPR68 GPRC5A GPS1 GRB10 GRIPAP1 GRK6 GSR GTF2A1 GTF2F1 GTF2I GTF3C1 GTF3C2 GTF3C3 GTF3C4 GTPBP1 GTPBP4 GYS1 H1-10 H1-4 H1-5 H3C14 HABP4 HARS2 HBS1L HCFC1 HDAC1 HDAC2 HDAC4 HDAC5 HDAC7 HDAC9 HDGF HDGFL3 HDLBP HECA HECTD1 HECW2 HERC2 HIP1 HIRA HIRIP3 HIVEP2 HLA-A HLCS HMG20A HMGCS1 HMGN1 HMGXB4 HMOX1 HNRNPA1 HNRNPA2B1 HNRNPA3 HNRNPC HNRNPD HNRNPDL HNRNPH1 HNRNPH3 HNRNPK HNRNPM HNRNPU HNRNPUL1 HOMER3 HOXC10 HPS5 HSF1 HSP90AA1 HSP90AB1 HSP90B1 HSPA4 HSPA8 HSPB1 HSPD1 HSPH1 HTATSF1 HTT HUWE1 IARS1 IBTK IFI16 IFIT3 IFNAR1 IGF2R IKBKB IL6ST ILF3 ILKAP IMPDH2 INCENP ING5 IPO5 IQGAP1 IQSEC1 IQSEC2 IRAG1 IRF2BP1 IRF2BP2 IRF2BPL IRS1 IRS2 ITGA4 ITGA5 ITPR3 ITPRID2 ITSN2 IVNS1ABP JCAD JPH2 JPT1 JUN JUNB JUND KANK1 KANK2 KAT7 KAT8 KCNMA1 KCNQ5 KCTD12 KCTD3 KDM1A KDM2A KDM2B KHDRBS1 KHSRP KIF13A KIF13B KIF14 KIF1B KIF1C KIF23 KIF4A KIF5B KIFAP3 KIRREL1 KIT KLC1 KLC2 KLF4 KMT2A KPNA3 KPNA4 KRIT1 KTN1 L3MBTL2 L3MBTL3 LAS1L LASP1 LATS1 LBR LEMD3 LIMD1 LIN9 LMNA LMNB1 LMNB2 LMO7 LMOD1 LNPK LPAR1 LPIN1 LPIN2 LPXN LRBA LRCH4 LRP1 LRP12 LRP6 LRPAP1 LRRFIP1 LRRFIP2 LTBP1 LUC7L2 LUZP1 LY75 LYAR LYN LYST LZTS2 M6PR MACROH2A1 MAD1L1 MAF1 MAFK MAGED2 MAGI1 MAK16 MAML1 MAN2A1 MAP1A MAP1B MAP1S MAP2 MAP2K2 MAP3K11 MAP3K2 MAP3K3 MAP3K4 MAP3K5 MAP3K7 MAP4K2 MAP4K4 MAP4K5 MAPK1IP1L MAPK7 MAPK8 MAPKAP1 MAPRE3 MARCKS MARCKSL1 MARK2 MARK3 MAST2 MATR3 MAX MBD1 MCM2 MCM3 MCM3AP MCM4 MCRS1 MDC1 MDFIC MDN1 MEA1 MECP2 MED1 MED13L MED14 MED24 MED8 MELK MET METTL3 MFAP1 MGMT MGRN1 MIA2 MIB2 MICAL1 MICAL3 MICALL1 MID1 MINK1 MKI67 MLF2 MMP15 MON1A MON1B MPDZ MPHOSPH10 MPHOSPH8 MPZL1 MRC2 MRE11 MRGBP MRTFA MSH6 MTA1 MTA2 MTCL1 MTCL2 MTDH MTFR1 MTM1 MTMR2 MTMR3 MTMR6 MTRES1 MTREX MVP MXRA8 MYBBP1A MYCBP2 MYEF2 MYH10 MYH15 MYH8 MYH9 MYLK MYO18A MYO1E MYO5A MYO9B MYOF MYPN N4BP1 NAA10 NAA15 NAB2 NACA NAGK NAP1L1 NASP NAV1 NAV3 NBEA NCAPH NCBP1 NCK1 NCOA2 NCOA3 NCOA5 NCOA7 NCOR1 NCOR2 NDE1 NDRG1 NDRG3 NDUFV3 NECTIN1 NECTIN2 NECTIN3 NEDD4L NEDD9 NEK1 NEK9 NELFA NELFB NELFE NEMF NEO1 NES NEXN NF1 NF2 NFATC1 NFATC2IP NFATC4 NFIA NFIB NFIC NFIL3 NFIX NFKB1 NFRKB NFX1 NHERF1 NHERF2 NHS NIBAN1 NIPBL NKTR NMD3 NME1 NME2 NMT1 NMT2 NOC2L NOL8 NOLC1 NOMO2 NOP56 NOP58 NOTCH2 NPC1 NPDC1 NPM1 NQO1 NR3C1 NRBF2 NRBP1 NRBP2 NRDC NRG1 NRP1 NSFL1C NSUN2 NT5C NUCB1 NUCB2 NUCKS1 NUCLEOLIN NUDC NUMA1 NUMB NUMBL NUP107 NUP133 NUP153 NUP155 NUP160 NUP214 NUP50 NUP88 NUP93 NUP98 NUPR1 OCIAD1 OGA OGFR OPTN OSBP OSBP2 OSBPL11 OSBPL1A OSBPL3 OSBPL5 OSBPL7 OSBPL8 OSTF1 OXR1 OXSR1 PABPN1 PACS1 PACS2 PACSIN3 PAICS PAK2 PAK4 PALM PALM2AKAP2 PANK2 PAPOLA PARD3B PARN PARP4 PARVA PAWR PAXBP1 PBRM1 PBX2 PBXIP1 PCBP1 PCBP2 PCDH18 PCDH9 PCDHGC3 PCF11 PCIF1 PCNP PCNT PCYT1A PDAP1 PDCD4 PDCD5 PDCL PDE1C PDE4A PDE8A PDGFRA PDGFRB PDHA1 PDIA6 PDLIM1 PDLIM2 PDLIM4 PDLIM5 PDLIM7 PDPK1 PDS5B PDZD8 PDZRN3 PEA15 PEX19 PFKM PFKP PGAM1 PGBD3 PGK1 PGLS PGRMC1 PGRMC2 PHACTR2 PHAX PHC2 PHC3 PHF10 PHF12 PHF2 PHF21A PHF3 PHF6 PHF8 PHIP PHLDB1 PHLDB2 PI4KA PI4KB PIAS1 PIEZO1 PIK3C2A PIKFYVE PIP4P1 PIP5K1A PITX1 PKM PKN1 PKN2 PKP2 PKP4 PLA2G4A PLCB3 PLCB4 PLCD1 PLCD3 PLCG1 PLCL2 PLEC PLEKHA2 PLEKHA4 PLEKHA5 PLEKHF1 PLEKHF2 PLEKHG2 PLEKHM1 PLIN3 PLPP3 PLS3 PML PNN PNPO POGZ POLD3 POLDIP2 POLR2A POLR3E POM121 POP5 PPA2 PPAN PPFIA1 PPFIBP1 PPFIBP2 PPHLN1 PPIG PPIL4 PPM1G PPP1R10 PPP1R11 PPP1R12A PPP1R12C PPP1R18 PPP1R3D PPP1R7 PPP1R9B PPP2R3A PPP2R5A PPP2R5D PPP2R5E PPP3R2 PPP4R2 PRCC PRDM2 PRKAA1 PRKAB2 PRKAR1A PRKAR2A PRKCA PRKCD PRKD1 PRKD3 PRKG1 PRKRA PRP4K PRPF3 PRPSAP2 PRRC2A PRRC2B PRRC2C PRRX1 PRUNE2 PRXL2C PSD3 PSEN1 PSIP1 PSMA3 PSMA5 PSMC3 PSMD1 PSMD2 PSMF1 PTBP1 PTDSS1 PTDSS2 PTGES3 PTK2 PTPN1 PTPN12 PTPN13 PTPN14 PTPN2 PTPN21 PTPN23 PTPN3 PTPRG PTPRK PTTG2 PUM1 PUM2 PURB PUS1 PWP1 PXN PYGO1 QSOX2 RAB11FIP2 RAB11FIP5 RAB14 RAB23 RAB31 RAB34 RAB3B RAB3GAP2 RAB43 RABEP1 RABEP2 RABGAP1 RABGAP1L RABGGTA RACGAP1 RAD21 RAD23A RAD23B RAD9A RAF1 RAI1 RAI14 RALBP1 RALY RANBP10 RANBP2 RANBP3 RANBP9 RANGAP1 RAP1B RAPGEF1 RAPGEF2 RAPGEF6 RAPH1 RASA3 RASAL2 RASIP1 RB1 RB1CC1 RBBP5 RBBP6 RBCK1 RBL1 RBL2 RBM10 RBM12 RBM14 RBM15 RBM15B RBM17 RBM39 RBM4 RBM5 RBM6 RBM7 RBM8A RBMS2 RBMX RBSN RC3H1 RCAN1 RCC1 RCOR1 RCOR3 RECK RELB RELCH REPS1 RER1 RERE REST REV3L RFC1 RFFL RFX5 RGS12 RGS3 RHBDF1 RIMS1 RIN1 RING1 RIOK1 RIOK2 RIPK2 RIPK3 RNF123 RNF20 RNF25 RNF34 RNF4 RNPEP ROCK1 RPL13 RPL14 RPL17 RPL18 RPL23A RPL27A RPL30 RPL31 RPL34 RPL4 RPLP0 RPLP1 RPLP2 RPRD1B RPS20 RPS6 RPS6KA3 RPS6KA4 RPS6KC1 RRAGC RRAS2 RRBP1 RREB1 RRM2 RRP12 RRP1B RRP9 RSL1D1 RTKN RTN3 RTN4 RUNDC1 RUNX1 RXRA SACS SAFB SAFB2 SAMD1 SAMD4A SAP30 SART1 SART3 SASH1 SBF1 SCAF11 SCAF4 SCAMP3 SCARF2 SCFD1 SCRIB SDAD1 SEC16A SEC23IP SEC24D SEC31A SEC61B SEC62 SEC63 SEL1L SENP3 SENP7 SERBP1 SET SETX SF1 SF3A1 SF3A3 SF3B1 SF3B2 SFSWAP SGK3 SGPP1 SGTA SGTB SH2D4A SH3BP4 SH3GL1 SH3KBP1 SH3PXD2A SHB SIN3A SIPA1 SIPA1L1 SIRT1 SIRT2 SKIC2 SLC12A4 SLC12A6 SLC14A1 SLC16A1 SLC16A2 SLC16A3 SLC17A5 SLC1A5 SLC20A1 SLC20A2 SLC26A2 SLC2A13 SLC2A6 SLC31A2 SLC35H1 SLC38A1 SLC38A2 SLC39A10 SLC39A14 SLC39A3 SLC39A6 SLC39A7 SLC44A1 SLC49A4 SLC4A1AP SLC4A2 SLC4A4 SLC4A7 SLC6A6 SLC7A11 SLC9A1 SLC9A8 SLF2 SMARCA2 SMARCA4 SMARCA5 SMARCAD1 SMARCC1 SMARCC2 SMARCD3 SMC3 SMC4 SMG6 SMYD5 SNAP23 SND1 SNIP1 SNRNP200 SNRNP70 SNTB1 SNTB2 SNW1 SNX1 SNX12 SNX16 SNX17 SNX25 SON SORBS3 SORT1 SOS1 SOX18 SP1 SP100 SP110 SP140 SP3 SPAG9 SPAST SPEN SPIRE1 SPTAN1 SPTBN1 SQSTM1 SRC SREK1 SRF SRGAP1 SRGAP2 SRP54 SRP72 SRPK1 SRPK2 SRRM1 SRRM2 SRRT SRSF1 SRSF10 SRSF11 SRSF2 SRSF3 SRSF4 SRSF5 SRSF6 SRSF7 SRSF9 SSB SSBP2 SSH1 SSH2 SSH3 SSR1 SSR3 SSRP1 SSX2IP ST13 STARD13 STARD3NL STAT1 STAT3 STAU1 STIM1 STIM2 STIP1 STK10 STK11 STK11IP STK24 STK3 STK39 STMN1 STRN STRN3 STRN4 STUB1 STX10 STX12 STX1A STX4 STX6 STX7 STX8 SUB1 SUDS3 SUGP1 SUGP2 SUN2 SUPT16H SUPT5H SUPT6H SURF6 SUV39H1 SUZ12 SVIL SYMPK SYNC SYNE1 SYNE2 SYNJ1 SYNJ2 SYNM SYNPO SYNPO2 SYNRG SYTL2 SYTL4 TAB2 TACC1 TACC2 TADA3 TAF12 TAF15 TAF3 TAF4B TAF7 TAGLN2 TALDO1 TAOK1 TAOK3 TBC1D10A TBC1D15 TBC1D17 TBC1D2 TBC1D22A TBC1D22B TBC1D25 TBC1D4 TBC1D5 TBX2 TBXA2R TCEA1 TCEAL3 TCF20 TCF3 TCIRG1 TCOF1 TCP1 TEAD3 TERF1 TERF2 TERF2IP TFAP4 TFDP1 TFE3 TFEB TFG TFIP11 TGFB1I1 TGFBR2 TGOLN2 TGS1 THAP12 THOC5 THRAP3 THUMPD1 TIAM1 TIAM2 TINF2 TJP1 TJP2 TK1 TLE3 TLE4 TMBIM1 TMCC1 TMEM185A TMEM200A TMEM245 TMF1 TMOD3 TMPO TMSB10 TMSB4X TMX1 TNC TNFAIP3 TNFRSF21 TNIP1 TNK1 TNRC6A TNRC6B TNS2 TOM1 TOM1L1 TOMM20 TOMM22 TOMM34 TOMM70 TOP2B TOPORS TOX4 TP53BP1 TP53BP2 TPD52L1 TPD52L2 TPI1 TPM4 TPMT TPR TPX2 TRA2A TRA2B TRAM2 TRAPPC10 TRAPPC12 TRIM16 TRIM2 TRIM21 TRIM24 TRIM25 TRIM28 TRIM3 TRIM33 TRIM47 TRIO TRIOBP TRIP10 TRIP11 TRIP12 TRIP6 TRMT2A TRPM7 TRPV2 TSC1 TSC2 TSC22D4 TSNAX TTC4 TUBA1C TUSC1 TUT4 TXLNA TXNRD3 U2AF2 UBA1 UBA7 UBAP2L UBE2E3 UBE2J1 UBE4B UBN1 UBR5 UCHL3 UCK2 UCKL1 UFL1 UHRF2 ULK1 UNC13B UNC93B1 UNK UPF1 UPF3A USO1 USP11 USP14 USP15 USP20 USP24 USP39 USP4 USP42 USP47 USP5 USP53 USP6NL USP7 USP8 USP9X UTP14C UTP3 UTRN UVRAG VAMP3 VAMP4 VAPB VAV2 VCAN VCL VCPIP1 VDAC1 VDAC2 VEPH1 VGLL4 VIM VIPAS39 VPS11 VPS13B VPS13D VPS18 VPS26A VPS35 VPS4A VPS4B VSIR WAC WAPL WASHC4 WASL WBP11 WBP4 WDFY3 WDHD1 WDR20 WDR26 WDR33 WDR37 WDR44 WFS1 WIPF1 WNK1 WRN WRNIP1 WTAP WWP2 WWTR1 XIRP1 XPC XPO4 XPO6 XRCC1 XRN2 YAP1 YBX1 YBX3 YLPM1 YWHAE YWHAG YWHAQ YWHAZ YY1 ZBTB17 ZBTB20 ZBTB21 ZBTB3 ZC3H11A ZC3H7B ZC3HC1 ZCCHC8 ZDHHC8 ZEB1 ZEB2 ZFAND5 ZFHX3 ZFHX4 ZFP36L1 ZFP36L2 ZFX ZFYVE19 ZHX3 ZKSCAN1 ZMYM4 ZMYND11 ZMYND8 ZNF106 ZNF148 ZNF22 ZNF326 ZNF384 ZNF592 ZNF609 ZNF638 ZNF639 ZNRF2 ZRANB1 ZRANB2 ZRSR2 ZSWIM8 ZYX ZZEF1
Column: supp_gr.248286.119_Supplemental_Table_S2.xls-NetworKIN_precitions-Unnamed_8
Caption: Supplemental Material

Genes (83): ACVR2B AKT1 AKT2 AKT3 ATM AURKA AURKB CAMK2A CAMK2G CDC42BPA CDK2 CDK3 CDK4 CDK5 CDK6 CHEK2 CILK1 CLK1 CLK2 CLK3 CSNK1A1 CSNK1D CSNK1E CSNK2A1 CSNK2A2 DMPK GRK1 GRK2 GRK3 GRK5 GSK3A GSK3B MAP2K3 MAP2K4 MAP2K6 MAPK1 MAPK10 MAPK11 MAPK12 MAPK13 MAPK14 MAPK3 MAPK7 MAPK8 MAPK9 MAPKAPK2 MAPKAPK3 MAPKAPK5 MOK NEK2 PAK2 PAK3 PAK4 PAK5 PAK6 PDPK1 PIM2 PLK1 PRKAA1 PRKAA2 PRKACA PRKACB PRKACG PRKCA PRKCB PRKCD PRKCE PRKCG PRKCI PRKCQ PRKCZ PRKD1 PRKDC PRKG1 ROCK1 ROCK2 RPS6KB1 RPS6KB2 SGK1 TENT4A TGFBR2 TLK1 TLK2
Column: supp_gr.248286.119_Supplemental_Table_S2.xls-NetworKIN_precitions-Unnamed_9
Caption: Supplemental Material

Genes (640): AAAS AAK1 ABCF1 ABI1 ABI2 ABLIM1 ABLIM3 ACIN1 ACLY ACOX1 ACSL3 ACSS2 ADAM9 ADAR ADD3 ADGRA2 ADSL AFDN AGFG1 AHNAK AKAP11 AKAP12 AKAP13 AKAP17A AKT1 ALS2 ANAPC1 ANK2 ANKHD1 ANKRD17 AP2A1 AP3D1 APBA1 APC ARFGAP2 ARHGAP1 ARHGAP12 ARHGAP23 ARHGAP5 ARHGEF11 ARHGEF12 ARHGEF17 ARHGEF18 ARHGEF2 ARID1A ARMCX3 ASAP1 ASXL2 ATF2 ATP7A ATRX ATXN1 ATXN2L ATXN7L3 AXL BAG3 BAG6 BAZ1A BAZ2A BCL2L13 BCL6 BCL7B BCL9L BCLAF1 BCR BICC1 BICD2 BICRA BIN1 BLTP1 BRD3 BRD4 BSCL2 C2CD2 CALD1 CAMK2D CAPRIN1 CARHSP1 CASC3 CBFB CBLB CCDC6 CD2AP CDC42EP3 CDC42EP4 CDK12 CDK13 CDK16 CEP41 CETN2 CHAF1A CHD3 CHERP CIC CIRBP CIT CKAP4 CLASP1 CLASP2 CLINT1 CLIP2 CNOT12 CNOT2 CNOT4 COG1 COPA CPEB2 CREBBP CSNK1E CSTF2 CTNNBL1 CTPS1 CUL4B CUL9 DAB2IP DAXX DBN1 DBNL DCLK1 DCP1A DCP1B DCTN1 DDB2 DDHD1 DDR2 DDX1 DDX17 DDX23 DDX51 DENND5A DFFA DGCR8 DNAJA1 DNAJB2 DOCK10 DOCK5 DOCK7 DOCK9 DPM1 DPYSL3 DST DYNC1LI1 EEF1B2 EEF2K EFS EGFR EHBP1 EHBP1L1 EHMT2 EIF4B EIF4ENIF1 EIF4G1 EIF4G2 EIF4G3 ELAC2 EML4 ENAH EPB41L1 EPB41L2 EPN2 EPS15 EPS15L1 ERBB2 ERBB3 ERC1 ERCC5 ESS2 ETV3 FADD FAF1 FAM120A FAM13A FAM13B FAM53C FCHO2 FIP1L1 FKBP1A FLCN FLII FLNA FLNB FMN2 FNBP1L FNBP4 FNDC3A FOSL1 FOSL2 FOXC2 FOXJ3 FOXK2 FOXO3 FOXP1 FRMD4A FUBP1 G3BP1 GAS2L1 GATAD2A GATAD2B GIGYF1 GIT1 GLCCI1 GLI3 GMPS GOLGB1 GPATCH8 GPHN GPN1 GRB10 GRIPAP1 GTF3C2 GTF3C4 HABP4 HCFC1 HDGFL3 HECA HIRA HMOX1 HNRNPA2B1 HNRNPA3 HNRNPDL HNRNPK HNRNPUL1 HOXC10 HPS5 HSF1 HSPH1 HUWE1 IBTK IFI16 IFIT3 IKBKB IQGAP1 IRAG1 IRF2BP1 IRF2BP2 IRF2BPL IRS1 IRS2 ITSN2 JCAD JPT1 JUN JUNB JUND KAT8 KCNMA1 KCTD12 KCTD3 KHSRP KIF23 KIF5B KLC1 KLF4 KMT2A LBR LIMD1 LIN9 LMNA LMNB1 LMO7 LMOD1 LNPK LRBA MAP1A MAP1B MAP1S MAP2 MAP2K2 MAP3K11 MAP3K5 MAP4K2 MAP4K4 MAPK7 MAPK8 MAPRE3 MARCKS MAST2 MBD1 MCM3AP MECP2 MED13L MED14 MED24 MED8 MET METTL3 MGMT MGRN1 MIA2 MICAL1 MICAL3 MICALL1 MON1B MPDZ MPHOSPH10 MPZL1 MRC2 MSH6 MTA1 MTA2 MTCL1 MTDH MTMR2 MVP MYBBP1A MYCBP2 MYO5A MYO9B NAB2 NAV1 NAV3 NCOA2 NCOA3 NCOA5 NCOA7 NCOR1 NCOR2 NDE1 NDUFV3 NELFB NES NEXN NFATC1 NFATC4 NFIA NFIB NFIC NFIL3 NFIX NIPBL NMT1 NMT2 NOC2L NPM1 NQO1 NR3C1 NRBF2 NRG1 NSUN2 NUCLEOLIN NUDC NUMA1 NUP107 NUP153 NUP160 NUP50 NUP88 NUP93 NUP98 OGFR OSBPL11 OSBPL5 PACS1 PALM2AKAP2 PAPOLA PARD3B PARN PARP4 PBRM1 PBX2 PCBP1 PCBP2 PCDH18 PCDH9 PCNT PCYT1A PDE4A PDLIM1 PDLIM2 PDLIM5 PDS5B PDZD8 PDZRN3 PFKM PGBD3 PGK1 PHACTR2 PHC3 PHF12 PHF2 PHLDB1 PIAS1 PIK3C2A PIP4P1 PKP4 PLCG1 PLEC PLEKHA4 PLPP3 PML POM121 PPFIA1 PPFIBP1 PPHLN1 PPIG PPP1R10 PPP1R18 PPP4R2 PRDM2 PRKAB2 PRKAR1A PRKCA PRKD1 PRKD3 PRKG1 PRP4K PRRC2B PRRC2C PRRX1 PRUNE2 PSMA5 PSMD1 PSMD2 PTPN1 PTPN12 PTPN14 PTPN23 PUM1 PUM2 PXN PYGO1 RAB11FIP5 RAB31 RAD9A RAF1 RAI1 RAI14 RALY RANBP2 RANBP3 RANGAP1 RAPGEF2 RASAL2 RBBP6 RBL1 RBM12 RBM15 RBM15B RBM39 RBM6 RBM8A RBMX RCAN1 RELB RELCH REPS1 RERE RIMS1 RIN1 RING1 RIPK3 RNF123 RNPEP RPL14 RPL18 RPL23A RPL4 RPRD1B RPS20 RPS6KA3 RPS6KC1 RRBP1 RRP1B RTN3 RTN4 RXRA SACS SAFB SASH1 SCAF11 SCAMP3 SCARF2 SCFD1 SCRIB SEC16A SEC23IP SEC24D SENP3 SET SF1 SF3B1 SF3B2 SFSWAP SGTA SH3BP4 SIPA1L1 SIRT1 SLC12A6 SLC14A1 SLC26A2 SLC4A2 SLC6A6 SLC9A1 SMARCA2 SMARCA4 SMARCA5 SMARCC1 SMARCC2 SMC4 SMG6 SNIP1 SNTB1 SNTB2 SON SORBS3 SP110 SP140 SP3 SPAG9 SPEN SPIRE1 SPTAN1 SPTBN1 SQSTM1 SREK1 SRPK1 SRRM1 SRRM2 SRSF1 SRSF11 SRSF2 SRSF5 SRSF6 SRSF7 SRSF9 SSH3 SSR1 STAT1 STAT3 STIM1 STK10 STMN1 STRN4 STUB1 SUDS3 SUGP2 SURF6 SVIL SYMPK SYNJ1 SYNM SYNPO SYNPO2 TAB2 TADA3 TAF12 TAF3 TBC1D5 TCEAL3 TCF20 TCF3 TCOF1 TEAD3 TERF2 TFE3 TFEB TGFB1I1 THRAP3 TJP1 TJP2 TLE3 TLE4 TMEM200A TMEM245 TMPO TNFAIP3 TNRC6A TNRC6B TNS2 TOM1 TOM1L1 TOMM70 TOP2B TOPORS TP53BP1 TP53BP2 TRA2A TRA2B TRIM2 TRIM21 TRIM28 TRIM47 TRIO TRIOBP TRIP11 TRIP12 TRPV2 TSC1 TSC2 TSNAX TXNRD3 UBAP2L UBE4B UCHL3 ULK1 UNC13B USP24 USP39 USP42 USP47 USP53 USP6NL USP8 UVRAG VAV2 VCL VDAC1 VGLL4 VPS11 VPS13D VPS26A WAC WAPL WBP11 WDR44 WNK1 WRNIP1 WTAP WWP2 XPO4 XPO6 YAP1 YLPM1 ZBTB21 ZC3H11A ZC3H7B ZC3HC1 ZCCHC8 ZFAND5 ZFHX3 ZFHX4 ZMYND8 ZNF148 ZNF326 ZNF609 ZNF638 ZRANB1 ZRANB2 ZRSR2 ZYX
Column: supp_gr.248286.119_Supplemental_Table_S2.xls-MAPK_predict_subs_analysis-Unnamed_6
Caption: Supplemental Material

Paper: PMC6961576
